Paper: PMC12235857
Gene lists read by software from the paper's tables and supplementary files (Rummagene). Names were converted to human gene symbols, whatever the organism studied; row order is not kept.

Column: 13046_2025_3454_MOESM3_ESM.xlsx-Table_S2-Table_S2_Dissociation-associated_gene_set
Genes (137): ACTG1 ANKRD1 ARID5A ATF3 ATF4 BAG3 BHLHE40 BRD2 BTG1 BTG2 CCN1 CCNL1 CEBPB CEBPD CEBPG CSRNP1 CXCL1 DCN DDX3X DDX5 DES DNAJA1 DNAJB1 DNAJB4 DUSP1 DUSP8 EGR1 EGR2 EIF1 EIF5 ERF ERFE ERRFI1 FOS FOSB FOSL2 GADD45A GADD45G GCC1 GEM H3-3B HIPK3 HSP90AA1 HSP90AB1 HSPA1A HSPA1B HSPA5 HSPA8 HSPB1 HSPE1 HSPH1 ID3 IDI1 IER2 IER3 IER5 IFRD1 IL6 IRF1 IRF8 ITPKC JUN JUNB JUND KCNE4 KLF2 KLF4 KLF6 KLF9 LITAF LMNA MAFF MAFK MCL1 MIDN MYADM MYC MYD88 NCKAP5L NCOA7 NFKBIA NFKBIZ NOCT NOP58 NPPC NR4A1 ODC1 OSGIN1 OXNAD1 PCF11 PDE4B PER1 PHLDA1 PNP PNRC1 PPP1CC PPP1R15A PXDC1 RAP1B RASSF1 RHOB RHOH RIPK1 SAT1 SBNO2 SDC4 SERPINE1 SKIL SLC10A6 SLC38A2 SLC41A1 SOCS3 SQSTM1 SRF SRSF5 SRSF7 STAT3 TAGLN2 TIPARP TNFAIP3 TNFAIP6 TPM3 TPPP3 TRA2A TRA2B TRIB1 TUBB4B TUBB6 UBC USP2 WAC ZC3H12A ZFAND5 ZFP36 ZFP36L1 ZFP36L2 ZYX
